Paper: PMC11744134
Source: Rummagene, which extracts columns of genes from supplementary tables. Genes are given as human symbols even where the study used another organism, and not in the table's order.

Column: qims-15-01-1085.nxml-Table_1-Genes
Genes (5): MET, PIK3CA, KEAP1, CCNE1, TP53
